Source: Rummagene, which extracts columns of genes from supplementary tables. Genes are given as human symbols even where the study used another organism, and not in the table's order.

Genes (16): AHSG ALB APOL1 C9 CST3 CXCL10 CXCL9 F10 FN1 IGFBP2 LGALS3 MASP1 SELL SERPINA3 SERPINF2 VEGFA
Column: ijms-25-12634.nxml-Table_1-Gene_Name

Paper: PMC11641128
